Gene lists read by software from the paper's tables and supplementary files (Rummagene). Names were converted to human gene symbols, whatever the organism studied; row order is not kept.

Genes (16): BANF1, CFL1, H2AC7, H2AX, HMGA1, HMGN1, HMGN2, HMGN3, POLR2L, PTMS, S100A10, SDHD, SEC61B, STMN1, TAGLN2, TXN
Column: NIHMS325382-supplement-3.xls-table_S6-Unnamed_1

Paper: PMC3237778
